Gene lists read by software from the paper's tables and supplementary files (Rummagene). Names were converted to human gene symbols, whatever the organism studied; row order is not kept.

Genes (6): PNPLA3 BACH2 SOBP ARHGAP23 CAPN14 ITIH5
Column: v1.xml-Table_I-Odds_Ratio

Paper: PMC8082436
